Paper: PMC5508229
Gene lists read by software from the paper's tables and supplementary files (Rummagene). Names were converted to human gene symbols, whatever the organism studied; row order is not kept.

Column: ncomms16112.nxml--Target_locus
Caption: AAVS1 safe-harbour locus, irrespective of homology-arm length or marker-gene cassette of the targeting vector (**Table 1**)  Summary of gene-targeting assays in LIG4 −/− POLQ −/− cellsHPRTAAVS1PRKDCRAD54BRAD54LTP53BP1
Genes (6): HPRT1 PPP1R12C PRKDC RAD54B RAD54L TP53BP1
